Paper: PMC12830766
Source: Rummagene, which extracts columns of genes from supplementary tables. Genes are given as human symbols even where the study used another organism, and not in the table's order.

Column: 41598_2025_Article_33085.nxml-Table_18-Experts
Genes (8): ELOVL6, HSD17B6, ENO3, SIAE, FTMT, LTF, MCEE, RNGTT
